Paper: PMC3867638
Source: Rummagene, which extracts columns of genes from supplementary tables. Genes are given as human symbols even where the study used another organism, and not in the table's order.

Column: fncel-07-00265.nxml--Target_genes
Caption: in the adult brain, particularly the neocortex, hippocampus, and substantia nigra (Jakes et al., **1**)  Specific target genes of miRNAs involved in neurodegeneration are listedDPE2F1LRRK2FGF20APPAPP splicingBACE1IGF1SPTLC1SPTLC2TAUHDAC4NEFHRESTCoRESTmut-Htt
Genes (12): APP BACE1 E2F1 FGF20 HDAC4 IGF1 LRRK2 MAPT NEFH REST SPTLC1 SPTLC2
